Paper: PMC8417051
Source: Rummagene, which extracts columns of genes from supplementary tables. Genes are given as human symbols even where the study used another organism, and not in the table's order.

Column: fpsyg-12-662950.nxml--Unnamed_0
Caption: As shown in **Table 5**  Discriminant validityF1F2F3F4F5F6F7F8F9F10F11F12
Genes (10): ATP5PF, F10, F11, F12, F2, F3, F5, F7, F8, F9
